Paper: PMC4383350
Gene lists read by software from the paper's tables and supplementary files (Rummagene). Names were converted to human gene symbols, whatever the organism studied; row order is not kept.

Column: elife04996s001.xlsx-Sheet1-GENE_NAME; elife04996s001.xlsx-Sheet1-GENE_ID
Caption: with Life Technologies Power SYBR Green Master Mix. qPCR primer sequences are provided in **Supplementary file 1**  Primer sequences used for cloning and real-time PCR assays. List of primers used for cloning and real-time PCR. GENE ID, Ensembl ID for the tested genes. RPL27 and SRP14: housekeeping genes. HNRNPD, SRSF2, and SRSF3: inclusion primer sets measure levels of endogenously produced NMD-degraded isoforms. Endogenous DUX4 mRNA was measured with primers specific to its 3′ UTR (RKB_929 and RKB_930). Expression from chimeric Gl-DUX4-Intron2(+) and Gl-DUX4-Intron2(−) constructs was measured with primers specific to the spliced β-globin region.DOI: http://dx.doi.org/10.7554/eLife.04996.008
Genes (7): SRP14, DUX4, SRSF2, HNRNPD, SRSF3, RPL27, HBB
